Paper: PMC7790417 (part 2 of 2)
Gene lists read by software from the paper's tables and supplementary files (Rummagene). Names were converted to human gene symbols, whatever the organism studied; row order is not kept.

Column: pcbi.1008491.s010.xls-DE_AS_vs_ApP_top500_ranked-DE_v3_symbol
Caption: **S2 Table**  IR vs IS DE genes and rank comparison.(XLS)  Click here for additional data file
Genes (421): ABHD15 ABHD17C ABRAXAS1 ACHE ACIN1 ADAM11 ADAMTS16 ADM5 ADORA2B ADPRM AJUBA AKAP8 AKTIP ALDH3A2 ALG1 ALOX12 AMBRA1 AMDHD2 ANKRD29 ANP32B APOBEC3F APOBEC3G APP AQP4 ARF3 ARHGAP25 ARHGEF40 ARMCX4 ARMCX6 ARNT2 ARRB1 ARSK ASXL1 ATG14 ATP2B2 ATP6V0A2 ATXN1 AUTS2 BCAS2 BCL9L BCOR BID BKGD BRPF1 BSDC1 BSN BTN3A2 C12orf43 C17orf58 C1orf21 C1orf52 C6orf132 C6orf141 CA11 CACNG8 CAMSAP1 CASKIN2 CBR4 CBX6 CCDC122 CCDC57 CCDC61 CCDC90B CCK CCSAP CD2BP2 CDA CDC14B CDHR3 CDK4 CDX4 CEP170B CETN3 CFAP20DC CFTR CGN CGNL1 CHEK2 CLCC1 CLCN7 CLDN11 CLMB CNIH4 CNMD CNOT12 CORO2A COX15 CPZ CREBBP CRISPLD2 CRTC2 CSTF2 CTBS CTNNB1 CUX2 CYP1B1 DAG1 DBN1 DCAF1 DCAF10 DCTN5 DCUN1D3 DDR1 DDX42 DEF6 DFFA DGCR8 DLG2 DNAJC5 DOK5 DPPA2 DPPA4 DRC3 ECH1 ECHDC3 EDIL3 EDNRB EFNB3 ELF3 ELK1 EME2 EPHB6 ERO1A ETV5 EXOC7 FAAH2 FAM171A2 FAM222B FEZ2 FGD5 FGF13 FGF19 FHAD1 FHL2 FIGNL2 FKBP14 FLCN FOXO3B FRA10AC1 GDE1 GDF11 GIGYF1 GLT8D1 GLUD1 GNB4 GNPTG GOLM2 GOLPH3L GPATCH1 GPR160 GRAMD1C GRIK3 GRIN2D GTF3C1 HADH HAUS5 HELLS HEXIM1 HK1 HNRNPH1 HRH3 HS3ST2 HS6ST1 HSD17B8 HSDL2 HYOU1 IK IL15RA IL17RD INAVA ING5 IQCE IQGAP2 IRAK4 ITGA7 JADE2 JAK3 JUP KCNMB4 KCNS3 KCTD15 KDM4C KDSR KIF7 KIF9 KLHL18 KREMEN2 KYAT1 LANCL2 LASP1 LDB2 LEMD2 LHFPL4 LMO4 LONP2 LOXL4 LPAR6 LRP4 LRRC20 LRRC34 LRRC4 LRRK1 LRRN1 M6PR MAGI1 MAP2K1 MAP3K14 MAT2B MBP MCOLN1 MEGF10 MEGF11 MEPCE METTL23 MEX3A MIGA2 MLLT1 MMP9 MSS51 MTA2 MTF1 MUC3A MYCN MYO1F MYO5B NAB2 NCDN NDRG3 NEIL2 NFE2L3 NIT2 NPHP4 NRDE2 NUBP1 NUP50 NUTM1 NVL NXPH2 ODAD3 ODF2 OMA1 OSGEP OSGEPL1 PAK1 PAK3 PAPPA2 PARG PDE8A PDZD2 PEX2 PHF11 PHF23 PHKA1 PHRF1 PIANP PIGG PIK3IP1 PKDCC PLBD1 PLCL2 PLEKHG2 PLGRKT PLOD2 PLXNB1 POLD4 POLE POLR3B POP4 POU5F1B POU6F2 PPM1A PPP1R21 PPP2R2A PPP3CB PPWD1 PREP PRMT5 PRODH PROK2 PTGES3 PYGB PYGL RAC1 RANBP10 RASL11B RBM23 RBM28 RBM39 REPIN1 RFESD RGS10 RGS5 RHBDL3 RHOQ RIMS4 RINL RNF31 RNF34 RTEL1 RTN4RL2 RUMY1 RUMY4 SACK1H SAP30BP SAV1 SCARB1 SCARF1 SEC22A SETD1A SETD1B SETD6 SFRP1 SH3BP4 SIK1 SLC16A5 SLC25A44 SLC2A13 SLC35E2B SLC38A3 SLC47A1 SLC4A8 SLC50A1 SLC5A6 SLC66A2 SMIM29 SMOC2 SNRNP200 SORD SOX15 SPHK2 SPOCK2 SPP1 SPRN SPTBN2 SRF SRPX SRRM4 STEEP1 STK24 SULF1 SUPT16H SUPT6H SYNDIG1 TAF6L TAF9B TBC1D7 TBC1D8 TCEAL5 TCTN2 TESMIN TET3 THOC5 TIMM44 TMC1 TMEM132A TMEM51 TMEM68 TMEM87B TMOD3 TMPRSS2 TMT1B TMUB2 TNFAIP8 TNFRSF11A TNFRSF1B TOB2 TOLLIP TOX4 TP53BP2 TRA2B TRAF3IP2 TRMT2B TRO TRPC4 TRPM3 TSPAN13 UBALD1 UBB UBTF UBXN10 UBXN8 USP49 UTP25 VAMP3 VAMP4 VIL1 VKORC1 VPS18 VSNL1 VWA1 WDPCP WDR4 WDR73 WDR81 WDR86 WDR90 WIPI1 WWTR1 ZBTB3 ZBTB7A ZC3H14 ZC3H4 ZDHHC14 ZFP36L2 ZFP42 ZFTA ZFYVE19 ZFYVE28 ZFYVE9 ZNF114 ZNF202 ZNF214 ZNF232 ZNF277 ZNF316 ZNF324 ZNF326 ZNF513 ZNF563 ZNF782 ZNG1B

Column: pcbi.1008491.s010.xls-DE_Ranks_Top500AS_Top500ApP-AS_DE_ENSG; pcbi.1008491.s010.xls-DE_Ranks_Top500AS_Top500ApP-ApP_DE_ENSG
Caption: **S2 Table**  IR vs IS DE genes and rank comparison.(XLS)  Click here for additional data file
Genes (525): ABCB9 ABCG1 ABHD15 ABHD17C ABRAXAS1 ABT1 ACHE ACIN1 ACP6 ADAM11 ADAMTS16 ADCY6 ADM5 ADORA2B ADPRM AJUBA AK7 AKAP8 AKTIP ALDH3A2 ALG1 ALOX12 AMBRA1 AMDHD2 ANKLE1 ANKRD29 ANP32B APOBEC3F APOBEC3G APP AQP4 ARF3 ARHGAP25 ARHGEF16 ARHGEF2 ARHGEF40 ARMC9 ARMCX4 ARMCX6 ARNT2 ARRB1 ARSK ASXL1 ATG14 ATL3 ATP2B2 ATP6V0A2 ATXN1 AUTS2 BCAS2 BCL2L13 BCL9L BCLAF1 BCOR BID BKGD BMP2K BNC1 BRD2 BRPF1 BSDC1 BSN BTN2A1 BTN3A2 C12orf43 C16orf89 C17orf58 C1orf198 C1orf21 C1orf52 C22orf39 C4orf33 C6orf132 C6orf141 CA11 CACNG8 CAMSAP1 CASKIN2 CBR4 CBX6 CCDC122 CCDC57 CCDC61 CCDC74B CCDC86 CCDC90B CCK CCSAP CCT4 CD2BP2 CDA CDC14B CDHR3 CDK4 CDX4 CENPN CEP170B CETN3 CFAP20DC CFTR CGN CGNL1 CHEK2 CISD1 CLCC1 CLCN7 CLDN11 CLMB CNIH4 CNMD CNOT12 COMMD9 CORO2A COX15 CPZ CREBBP CRISPLD2 CRTC2 CSRNP2 CSTF2 CTBS CTNNB1 CTNS CUX2 CYP1B1 DAG1 DBN1 DBT DCAF1 DCAF10 DCTN5 DCUN1D3 DDR1 DDX42 DDX60L DEF6 DEPTOR DFFA DGCR8 DLG2 DNAJB5 DNAJC5 DOK5 DPPA2 DPPA4 DRC3 ECH1 ECHDC3 EDIL3 EDNRB EFNB3 EGR1 ELF3 ELK1 EME2 EPHB6 ERF ERO1A ETV5 EXOC7 FAAH2 FAM171A2 FAM221A FAM222B FAM53C FANCF FEZ2 FEZF1 FGD5 FGF13 FGF19 FGFR3 FHAD1 FHL2 FIGNL2 FKBP14 FKRP FLCN FLII FNBP1 FOXO3B FOXP4 FRA10AC1 FUZ GBGT1 GDE1 GDF11 GIGYF1 GLT8D1 GLUD1 GNB4 GNPTG GOLM2 GOLPH3L GPATCH1 GPR160 GRAMD1C GRIK3 GRIN2D GTF3C1 HADH HAPSTR2 HAUS5 HELLS HEXIM1 HHIPL1 HK1 HNRNPH1 HRH3 HS3ST2 HS3ST5 HS6ST1 HSD17B8 HSDL2 HSPB8 HYOU1 IK IL15RA IL17RD INAVA ING5 IQCE IQGAP2 IRAK4 ITGA7 ITGB1BP1 ITGB8 ITPKB JADE2 JAK3 JUP KCNMB4 KCNS3 KCTD15 KDM4C KDM8 KDSR KIF7 KIF9 KLHL18 KREMEN2 KYAT1 LANCL2 LASP1 LDB2 LEMD2 LFNG LHFPL4 LMO4 LONP2 LOXL4 LPAR6 LRP4 LRRC20 LRRC34 LRRC4 LRRC55 LRRK1 LRRN1 LSG1 LSR M6PR MAGI1 MAP2K1 MAP3K14 MAP3K21 MAP4K4 MAPK8IP2 MARCHF5 MAT2B MATN2 MBP MCOLN1 MEGF10 MEGF11 MEPCE METTL21A METTL23 MEX3A MGAT5 MIGA2 MLLT1 MMP9 MSS51 MTA2 MTF1 MUC3A MYCN MYO1F MYO5B NAB2 NCDN NDRG3 NDST1 NEIL2 NFE2L3 NIT2 NMRK1 NOP56 NPHP4 NRDE2 NUBP1 NUP50 NUTM1 NVL NXPH2 ODAD3 ODF2 OMA1 ORMDL3 OSER1 OSGEP OSGEPL1 OTX2 OVOL1 PABPC1 PAK1 PAK3 PAPPA2 PARG PATZ1 PCDH18 PCDHB2 PCNX2 PDE8A PDZD2 PEX2 PHF11 PHF23 PHKA1 PHRF1 PIANP PIGBOS1 PIGG PIK3IP1 PITRM1 PKDCC PLBD1 PLCL2 PLEKHA6 PLEKHG2 PLEKHH2 PLGRKT PLOD2 PLXNB1 POLD4 POLE POLI POLR3B POP4 POU5F1B POU6F2 PPM1A PPP1R21 PPP2R2A PPP3CB PPWD1 PREP PRMT5 PRODH PROK2 PTGES3 PYGB PYGL RAB4A RAC1 RANBP10 RASL11B RBM23 RBM28 RBM39 REEP3 REPIN1 RER1 RFESD RGS10 RGS5 RHBDL3 RHOQ RIMS4 RINL RND1 RNF31 RNF34 RTEL1 RTN4RL2 RUMY1 RUMY4 SACK1H SAP30BP SAV1 SCARB1 SCARF1 SEC22A SETD1A SETD1B SETD6 SFR1 SFRP1 SH3BP4 SHROOM3 SIK1 SLC16A5 SLC25A18 SLC25A44 SLC2A13 SLC38A3 SLC38A9 SLC47A1 SLC4A8 SLC50A1 SLC5A6 SLC66A2 SLITRK4 SMIM29 SMOC2 SNRNP200 SORD SOX15 SP2 SPHK2 SPOCK2 SPP1 SPRN SPTBN2 SRF SRPX SRRM4 STEEP1 STK24 STK39 STXBP1 SULF1 SUPT16H SUPT6H SYNDIG1 TAF6L TAF9B TBC1D8 TBKBP1 TCEAL5 TCF24 TCTN2 TESMIN TET3 THOC5 TIMM44 TKT TMC1 TMEM132A TMEM200C TMEM51 TMEM68 TMEM87B TMOD3 TMPRSS2 TMT1B TMUB2 TNFAIP8 TNFRSF11A TNFRSF1B TNPO2 TOB2 TOLLIP TOR1A TOX4 TP53BP2 TRA2B TRAF3IP2 TRAPPC14 TRMT2B TRMT6 TRO TRPC4 TRPM3 TSPAN13 TYW1 UBALD1 UBB UBTF UBXN10 UBXN8 USP49 UTP25 VAMP3 VAMP4 VIL1 VKORC1 VPS18 VSNL1 VWA1 WDPCP WDR4 WDR73 WDR81 WDR86 WDR90 WIPI1 WWTR1 ZBTB3 ZBTB7A ZC3H14 ZC3H4 ZCCHC7 ZDHHC14 ZFP36L2 ZFP42 ZFTA ZFYVE19 ZFYVE28 ZFYVE9 ZNF114 ZNF160 ZNF202 ZNF214 ZNF232 ZNF277 ZNF316 ZNF324 ZNF326 ZNF513 ZNF563 ZNF782 ZNG1B ZSCAN25

Column: pcbi.1008491.s010.xls-DE_Ranks_Top500AS_Top500ApP-AS_DE_HGNC; pcbi.1008491.s010.xls-DE_Ranks_Top500AS_Top500ApP-ApP_DE_HGNC
Caption: **S2 Table**  IR vs IS DE genes and rank comparison.(XLS)  Click here for additional data file
Genes (526): ABCB9 ABCG1 ABHD15 ABHD17C ABRAXAS1 ABT1 ACHE ACIN1 ACP6 ADAM11 ADAMTS16 ADCY6 ADM5 ADORA2B ADPRM AJUBA AK7 AKAP8 AKTIP ALDH3A2 ALG1 ALOX12 AMBRA1 AMDHD2 ANKLE1 ANKRD29 ANP32B APOBEC3F APOBEC3G APP AQP4 ARF3 ARHGAP25 ARHGEF16 ARHGEF2 ARHGEF40 ARMC9 ARMCX4 ARMCX6 ARNT2 ARRB1 ARSK ASXL1 ATG14 ATL3 ATP2B2 ATP6V0A2 ATXN1 AUTS2 BCAS2 BCL2L13 BCL9L BCLAF1 BCOR BID BKGD BMP2K BNC1 BRD2 BRPF1 BSDC1 BSN BTBD8 BTN2A1 BTN3A2 C12orf43 C16orf89 C17orf58 C1orf198 C1orf21 C1orf52 C22orf39 C4orf33 C6orf132 C6orf141 CA11 CACNG8 CAMSAP1 CASKIN2 CBR4 CBX6 CCDC122 CCDC57 CCDC61 CCDC74B CCDC86 CCDC90B CCK CCSAP CCT4 CD2BP2 CDA CDC14B CDHR3 CDK4 CDX4 CENPN CEP170B CETN3 CFAP20DC CFTR CGN CGNL1 CHEK2 CISD1 CLCC1 CLCN7 CLDN11 CLMB CNIH4 CNMD CNOT12 COMMD9 CORO2A COX15 CPZ CREBBP CRISPLD2 CRTC2 CSRNP2 CSTF2 CTBS CTNNB1 CTNS CUX2 CYP1B1 DAG1 DBN1 DBT DCAF1 DCAF10 DCTN5 DCUN1D3 DDR1 DDX42 DDX60L DEF6 DEPTOR DFFA DGCR8 DLG2 DNAJB5 DNAJC5 DOK5 DPPA2 DPPA4 DRC3 ECH1 ECHDC3 EDIL3 EDNRB EFNB3 EGR1 ELF3 ELK1 EME2 EPHB6 ERF ERO1A ETV5 EXOC7 FAAH2 FAM171A2 FAM221A FAM222B FAM53C FANCF FEZ2 FEZF1 FGD5 FGF13 FGF19 FGFR3 FHAD1 FHL2 FIGNL2 FKBP14 FKRP FLCN FLII FNBP1 FOXO3B FOXP4 FRA10AC1 FUZ GBGT1 GDE1 GDF11 GIGYF1 GLT8D1 GLUD1 GNB4 GNPTG GOLM2 GOLPH3L GPATCH1 GPR160 GRAMD1C GRIK3 GRIN2D GTF3C1 HADH HAUS5 HELLS HEXIM1 HHIPL1 HK1 HNRNPH1 HRH3 HS3ST2 HS3ST5 HS6ST1 HSD17B8 HSDL2 HSPB8 HYOU1 IK IL15RA IL17RD INAVA ING5 IQCE IQGAP2 IRAK4 ITGA7 ITGB1BP1 ITGB8 ITPKB JADE2 JAK3 JUP KCNMB4 KCNS3 KCTD15 KDM4C KDM8 KDSR KIF7 KIF9 KLHL18 KREMEN2 KYAT1 LANCL2 LASP1 LDB2 LEMD2 LFNG LHFPL4 LMO4 LONP2 LOXL4 LPAR6 LRP4 LRRC20 LRRC34 LRRC4 LRRC55 LRRK1 LRRN1 LSG1 LSR M6PR MAGI1 MAP2K1 MAP3K14 MAP3K21 MAP4K4 MAPK8IP2 MAT2B MATN2 MBP MCOLN1 MEGF10 MEGF11 MEPCE METTL21A METTL23 MEX3A MGAT5 MIGA2 MLLT1 MMP9 MSS51 MTA2 MTF1 MUC3A MYCN MYO1F MYO5B NAB2 NCDN NDRG3 NDST1 NEIL2 NFE2L3 NIT2 NMRK1 NOP56 NPHP4 NRDE2 NUBP1 NUP50 NUTM1 NVL NXPH2 ODAD3 ODF2 OMA1 ORMDL3 OSER1 OSGEP OSGEPL1 OTX2 OVOL1 PABPC1 PAK1 PAK3 PAPPA2 PARG PATZ1 PCDH18 PCDHB2 PCNX2 PDE8A PDZD2 PEX2 PHF11 PHF23 PHKA1 PHRF1 PIANP PIGBOS1 PIGG PIK3IP1 PITRM1 PKDCC PLBD1 PLCL2 PLEKHA6 PLEKHG2 PLEKHH2 PLGRKT PLOD2 PLXNB1 POLD4 POLE POLI POLR2J3 POLR3B POP4 POU5F1B POU6F2 PPM1A PPP1R21 PPP2R2A PPP3CB PPWD1 PREP PRMT5 PRODH PROK2 PTGES3 PYGB PYGL RAB4A RAC1 RANBP10 RASL11B RBM23 RBM28 RBM39 REEP3 REPIN1 RER1 RFESD RGS10 RGS5 RHBDL3 RHOQ RIMS4 RINL RND1 RNF31 RNF34 RTEL1 RTN4RL2 RUMY1 RUMY4 SACK1H SAP30BP SAV1 SCARB1 SCARF1 SEC22A SETD1A SETD1B SETD6 SFR1 SFRP1 SH3BP4 SHROOM3 SIK1 SLC16A5 SLC25A18 SLC25A44 SLC2A13 SLC38A3 SLC38A9 SLC47A1 SLC4A8 SLC50A1 SLC5A6 SLC66A2 SLITRK4 SMIM29 SMOC2 SNRNP200 SORD SOX15 SP2 SPHK2 SPOCK2 SPP1 SPRN SPTBN2 SRF SRPX SRRM4 STEEP1 STK24 STK39 STXBP1 SULF1 SUPT16H SUPT6H SYNDIG1 TAF6L TAF9B TBC1D7 TBC1D8 TBKBP1 TCEAL5 TCF24 TCTN2 TESMIN TET3 THOC5 TIMM44 TKT TMC1 TMEM132A TMEM200C TMEM51 TMEM68 TMEM87B TMOD3 TMPRSS2 TMT1B TMUB2 TNFAIP8 TNFRSF11A TNFRSF1B TNPO2 TOB2 TOLLIP TOR1A TOX4 TP53BP2 TRA2B TRAF3IP2 TRAPPC14 TRMT2B TRMT6 TRO TRPC4 TRPM3 TSPAN13 TYW1 UBALD1 UBB UBTF UBXN10 UBXN8 USP49 UTP25 VAMP3 VAMP4 VIL1 VKORC1 VPS18 VSNL1 VWA1 WDPCP WDR4 WDR73 WDR81 WDR86 WDR90 WIPI1 WWTR1 ZBTB3 ZBTB7A ZC3H14 ZC3H4 ZCCHC7 ZDHHC14 ZFP36L2 ZFP42 ZFTA ZFYVE19 ZFYVE28 ZFYVE9 ZNF114 ZNF160 ZNF202 ZNF214 ZNF232 ZNF277 ZNF316 ZNF324 ZNF326 ZNF513 ZNF563 ZNF782 ZNG1B ZSCAN25

Column: pcbi.1008491.s012.xlsx-Key_Drivers_-_AS-Gene_symbol
Caption: **S4 Table**  Key driver analysis.(XLSX)  Click here for additional data file
Genes (224): ACAT2 ACLY ACP2 ADAR ADM2 ALDOA ALPG ANAPC11 ARLN ATN1 ATP1B2 ATP5MC3 ATP5MF ATP5MG BNIP3 BRPF1 BTF3 BYSL BZW1 C17orf107 CACNA1F CARD11 CARS1 CAV2 CD55 CDHR1 CDK14 CENPH CHAC1 CHP2 CHPF CHRNA5 CIAO2B CIART CLASP1 CLYBL COX7A2 COXFA4L2 CREB3L2 CXADR CYB5B CYCS DAB2 DDX28 DHCR24 DOCK1 DRC12 DUOX1 E2F4 EEA1 EGLN1 EHD1 EIF1B EIF3H EIF5 ELOC ELP3 ENO1 ENO2 ENTPD2 ESCO2 EXD3 EXOC1 FADS2 FAM162A FDPS FGF11 FGF4 FURIN FUT1 GADD45GIP1 GGA2 GNAQ GPI HCFC2 HCN3 HIF3A HINT1 HK1 HMGCR HMGCS1 HNRNPA0 HPN ICAM5 IDH1 IFT140 IGFBP2 INHBE INSIG1 IQSEC2 IREB2 ITGB3BP JDP2 KDM4B KEAP1 KIF17 KIFBP KMT5C LARGE2 LDHA LSM7 LTBP4 MACROD1 MAP4 MCM2 MICOS10 MLXIP MRPL51 MRPL52 MSMO1 MTA2 MTA3 MTMR6 MTR MVD MYCBPAP MYO15A NACA NCOR1 NDUFA12 NDUFA3 NDUFB1 NELFA NFATC4 NIPSNAP1 NODAL NOXA1 NPTN NR1D2 NR2C1 NSDHL P4HTM PAM PAXIP1 PBX2 PCIF1 PCK2 PCYT2 PDE4C PDE6B PDGFD PDZD4 PFKFB4 PHLDB2 PHYH PIK3C2A PLA2G3 PLA2G6 PLPP1 PNCK PNPT1 POLE2 POLR2K POLR3GL PPID PPP1R3F PRKAA1 PRKCSH PRX PSAT1 PUS1 RASA3 RGMA RIT1 RMDN1 RPL11 RPL18 RPL26 RPL27 RPL27A RPL35A RPL36 RPL38 RPLP1 RPLP2 RPS21 RRP1 SC5D SCAP SCYL2 SDK2 SIX4 SKP2 SLC16A3 SLC25A6 SLC27A1 SLC45A4 SNRNP70 SPAG4 SQLE ST3GAL6 STK16 STT3B SUPT5H SYT6 TFCP2L1 TFDP1 TFPI TFR2 TMEM219 TMEM54 TMEM9 TMF1 TMPO TNC TNIP1 TNNI3 TP73 TRAK2 TRIP12 TRUB2 TSPAN12 U2AF2 UBE2D1 UBQLN4 UHMK1 UQCRH USP1 USP14 USP34 WDHD1 ZC3H18 ZDHHC22 ZSCAN2

Column: pcbi.1008491.s012.xlsx-Key_Drivers_-_AS-Ensembl_ID
Caption: **S4 Table**  Key driver analysis.(XLSX)  Click here for additional data file
Genes (225): ACAT2 ACLY ACP2 ADAR ADM2 ALDOA ALPG ANAPC11 ARLN ATN1 ATP1B2 ATP5MC3 ATP5MF ATP5MG BNIP3 BRPF1 BTF3 BYSL BZW1 C17orf107 CACNA1F CARD11 CARS1 CAV2 CD55 CDHR1 CDK14 CENPH CHAC1 CHP2 CHPF CHRNA5 CIAO2B CIART CLASP1 CLYBL COX7A2 COXFA4L2 CREB3L2 CXADR CYB5B CYCS DAB2 DDX28 DHCR24 DOCK1 DRC12 DUOX1 E2F4 EEA1 EGLN1 EHD1 EIF1B EIF3H EIF5 ELOC ELP3 ENO1 ENO2 ENTPD2 ESCO2 EXD3 EXOC1 FADS2 FAM162A FDPS FGF11 FGF4 FURIN FUT1 GADD45GIP1 GARS1 GGA2 GNAQ GPI HCFC2 HCN3 HIF3A HINT1 HK1 HMGCR HMGCS1 HNRNPA0 HPN ICAM5 IDH1 IFT140 IGFBP2 INHBE INSIG1 IQSEC2 IREB2 ITGB3BP JDP2 KDM4B KEAP1 KIF17 KIFBP KMT5C LARGE2 LDHA LSM7 LTBP4 MACROD1 MAP4 MCM2 MICOS10 MLXIP MRPL51 MRPL52 MSMO1 MTA2 MTA3 MTMR6 MTR MVD MYCBPAP MYO15A NACA NCOR1 NDUFA12 NDUFA3 NDUFB1 NELFA NFATC4 NIPSNAP1 NODAL NOXA1 NPTN NR1D2 NR2C1 NSDHL P4HTM PAM PAXIP1 PBX2 PCIF1 PCK2 PCYT2 PDE4C PDE6B PDGFD PDZD4 PFKFB4 PHLDB2 PHYH PIK3C2A PLA2G3 PLA2G6 PLPP1 PNCK PNPT1 POLE2 POLR2K POLR3GL PPID PPP1R3F PRKAA1 PRKCSH PRX PSAT1 PUS1 RASA3 RGMA RIT1 RMDN1 RPL11 RPL18 RPL26 RPL27 RPL27A RPL35A RPL36 RPL38 RPLP1 RPLP2 RPS21 RRP1 SC5D SCAP SCYL2 SDK2 SIX4 SKP2 SLC16A3 SLC25A6 SLC27A1 SLC45A4 SNRNP70 SPAG4 SQLE ST3GAL6 STK16 STT3B SUPT5H SYT6 TFCP2L1 TFDP1 TFPI TFR2 TMEM219 TMEM54 TMEM9 TMF1 TMPO TNC TNIP1 TNNI3 TP73 TRAK2 TRIP12 TRUB2 TSPAN12 U2AF2 UBE2D1 UBQLN4 UHMK1 UQCRH USP1 USP14 USP34 WDHD1 ZC3H18 ZDHHC22 ZSCAN2

Column: pcbi.1008491.s012.xlsx-Key_Drivers_-_ApP-Gene_symbol
Caption: **S4 Table**  Key driver analysis.(XLSX)  Click here for additional data file
Genes (213): ACLY ACSL1 ADNP ALPG ANAPC11 AOC2 AP3M1 ARHGAP5 ARL8B ARMH3 ARPC1B ARRB1 ASPNAT ATG4C ATP2A3 ATP2B2 ATP5MF AZI2 BACH2 BCKDHA BCKDK BCL3 BLOC1S5 BMPR1A BNIP3 BOD1 BTBD10 BTBD7 C18orf54 C9orf78 CARS1 CBLC CCDC8 CCL2 CD300A CEP55 CHD1 CHERP COX6B2 COX7A2 CSTF2T DCLK1 DLG2 DOCK7 EEA1 EGFL7 EGLN1 EIF4E ELOVL6 EPN3 ESPL1 EXD3 FAM162A FBXW8 FDFT1 FDPS FNDC10 FNIP1 FOCAD GDI2 GFY GINS1 GLB1L GLRX3 GOLGA8A GRM1 HDHD5 HECTD2 HECTD3 HMGCR HNRNPA1 HPN HRC IDH1 IFRD1 IGSF10 INHBE ISCA1 ITPR1 IWS1 JADE2 JDP2 KANSL1 KCNN1 KCTD9 L1CAM LARP4 LDHA LIMA1 MACROD1 MAP4 MARS2 MB21D2 MCM2 MED20 MLLT3 MRPL13 MRPS24 MYO1E MYO6 NDUFB1 NDUFB10 NDUFS4 NECAP2 NEDD8 NEURL4 NFIB NIN NOCT NOVA2 NPTN NUDT1 NYNRIN OPTN OSTF1 PACSIN2 PALM PCK2 PCYT2 PDGFD PEX5L PFDN6 PFN1 PGK1 PHF2 PHPT1 PLPP1 POLR2J POMT2 PPP1R7 PPP1R9B PPP3CA PREX2 PRKACA PRKAR2B PRPF40B PRSS8 PRUNE2 PTK7 PTOV1 RAB2B RALGDS RALY RBPMS RELB RNF111 RNF149 RNF207 ROMO1 RP2 RPL23A RPL27A RPL35A RPL37A RPL38 RPLP2 RPS10 RPS19 RPS29 SCD SDF2L1 SERF2 SERPING1 SF3A3 SH3BP1 SH3GL1 SHANK3 SLC16A7 SLC1A2 SLC25A4 SLC27A1 SLC30A3 SLC39A13 SLIRP SMIM10L2A SMIM26 SNCB SORL1 SOX15 SPAG4 SRP72 SRSF7 STS SUFU SYNE1 TAF5L TCAF1 TCEA2 TCF7L2 TGOLN2 TM7SF2 TMEM101 TMEM134 TMEM208 TMEM209 TMEM54 TNIK TP53BP2 TPR TRAPPC2L TRAPPC6A TSC22D3 UBE2T USH1G UTP20 XRCC6 YIPF6 ZBTB47 ZBTB5 ZC3H11A ZC3HAV1 ZCCHC12 ZNF395

Column: pcbi.1008491.s012.xlsx-Key_Drivers_-_ApP-Ensembl_ID
Caption: **S4 Table**  Key driver analysis.(XLSX)  Click here for additional data file
Genes (215): ACLY ACSL1 ADNP ALPG ANAPC11 AOC2 AP3M1 ARHGAP5 ARL8B ARMH3 ARPC1B ARRB1 ASPNAT ATG4C ATP2A3 ATP2B2 ATP5MF AZI2 BACH2 BCKDHA BCKDK BCL3 BLOC1S5 BMPR1A BNIP3 BOD1 BTBD10 BTBD7 C18orf54 C9orf78 CARS1 CBLC CCDC8 CCL2 CD300A CEP55 CHD1 CHERP COX6B2 COX7A2 CSTF2T DCLK1 DLG2 DOCK7 EEA1 EGFL7 EGLN1 EIF4E ELOVL6 EPN3 ESPL1 EXD3 FAM162A FBXW8 FDFT1 FDPS FNDC10 FNIP1 FOCAD GARS1 GDI2 GFY GINS1 GLB1L GLRX3 GOLGA8A GRM1 HDHD5 HECTD2 HECTD3 HMGCR HNRNPA1 HPN HRC IDH1 IFRD1 IGSF10 INHBE ISCA1 ITPR1 IWS1 JADE2 JDP2 KANSL1 KCNN1 KCTD9 L1CAM LARP4 LDHA LIMA1 MACROD1 MAP4 MARS1 MARS2 MB21D2 MCM2 MED20 MLLT3 MRPL13 MRPS24 MYO1E MYO6 NDUFB1 NDUFB10 NDUFS4 NECAP2 NEDD8 NEURL4 NFIB NIN NOCT NOVA2 NPTN NUDT1 NYNRIN OPTN OSTF1 PACSIN2 PALM PCK2 PCYT2 PDGFD PEX5L PFDN6 PFN1 PGK1 PHF2 PHPT1 PLPP1 POLR2J POMT2 PPP1R7 PPP1R9B PPP3CA PREX2 PRKACA PRKAR2B PRPF40B PRSS8 PRUNE2 PTK7 PTOV1 RAB2B RALGDS RALY RBPMS RELB RNF111 RNF149 RNF207 ROMO1 RP2 RPL23A RPL27A RPL35A RPL37A RPL38 RPLP2 RPS10 RPS19 RPS29 SCD SDF2L1 SERF2 SERPING1 SF3A3 SH3BP1 SH3GL1 SHANK3 SLC16A7 SLC1A2 SLC25A4 SLC27A1 SLC30A3 SLC39A13 SLIRP SMIM10L2A SMIM26 SNCB SORL1 SOX15 SPAG4 SRP72 SRSF7 STS SUFU SYNE1 TAF5L TCAF1 TCEA2 TCF7L2 TGOLN2 TM7SF2 TMEM101 TMEM134 TMEM208 TMEM209 TMEM54 TNIK TP53BP2 TPR TRAPPC2L TRAPPC6A TSC22D3 UBE2T USH1G UTP20 XRCC6 YIPF6 ZBTB47 ZBTB5 ZC3H11A ZC3HAV1 ZCCHC12 ZNF395

Column: pcbi.1008491.s012.xlsx-Key_Drivers_-_AS_ApP_overlap-Gene_symbol
Caption: **S4 Table**  Key driver analysis.(XLSX)  Click here for additional data file
Genes (40): ACLY ALPG ANAPC11 ATP5MF BNIP3 CARS1 COX7A2 EEA1 EGLN1 EXD3 FAM162A FDPS HMGCR HPN IDH1 INHBE JDP2 LDHA MACROD1 MAP4 MCM2 NDUFB1 NPTN PCK2 PCYT2 PDGFD PGK1 PLPP1 PSAT1 RBPMS RPL26 RPL27A RPL35A RPL38 RPLP2 SLC27A1 SPAG4 SQLE TCEA2 TMEM54

Column: pcbi.1008491.s012.xlsx-Key_Drivers_-_AS_ApP_overlap-Ensembl_ID
Caption: **S4 Table**  Key driver analysis.(XLSX)  Click here for additional data file
Genes (42): ACLY ALPG ANAPC11 ATP5MF BNIP3 CARS1 COX7A2 EEA1 EGLN1 EXD3 FAM162A FDPS GARS1 HMGCR HPN IDH1 INHBE JDP2 LDHA MACROD1 MAP4 MARS1 MCM2 NDUFB1 NPTN PCK2 PCYT2 PDGFD PGK1 PLPP1 PSAT1 RBPMS RPL26 RPL27A RPL35A RPL38 RPLP2 SLC27A1 SPAG4 SQLE TCEA2 TMEM54
